Paper: PMC6015152
Gene lists read by software from the paper's tables and supplementary files (Rummagene). Names were converted to human gene symbols, whatever the organism studied; row order is not kept.

Column: zgfazz-13-6-612.nxml--TRPC
Caption: 按QuantiTect SYBR Green PCR试剂盒要求配制反应体系：PCR反应总体系25 μL，其中含cDNA 1 μL。引物设计采用Primer 3软件（http://frodo.wi.mit.edu/cgi-bin/primer3/primer3_www.cgi），序列见**表 1**  人TRPC引物信息表Human TRPC primers' sequences and products lengthTRPC1TRPC2TRPC3TRPC4TRPC5TRPC6TRPC7IPO8
Genes (7): IPO8, TRPC3, TRPC5, TRPC7, TRPC1, TRPC4, TRPC6
